Paper: PMC8674894
Gene lists read by software from the paper's tables and supplementary files (Rummagene). Names were converted to human gene symbols, whatever the organism studied; row order is not kept.

Column: EVA-14-2864-s002.xlsx-cluster_1-H_sapiens_gene_name
Caption: point or as a time series. The complete DEG list is reported in File **S6**  File S6  Click here for additional data file
Genes (47): SLC9B2, UNC93A, ABHD18, ANXA7, TUBA3C, TRIM56, SLC16A10, SORD, BHMT, LRRC4, ELOVL7, PUS10, CYP2U1, MYH4, ACTB, BDH1, NPAS3, HMG20A, RORB, SLC16A14, SEC61A2, ADPRH, TUBB2B, MYH7, PPIL1, SULT1B1, COL6A3, BHMT2, FAHD2A, CHDH, AKR1B1, PPIB, ENPP6, TSPAN18, UPB1, HSD17B14, CYP4B1, TRIM45, GALC, SELENBP1, SLC16A4, CYP4F3, TACR3, ENPEP, HEPHL1, ADA, SLC16A12

Column: EVA-14-2864-s002.xlsx-cluster_2-H_sapiens_gene_name
Caption: point or as a time series. The complete DEG list is reported in File **S6**  File S6  Click here for additional data file
Genes (43): NOTCH3, PCK2, GSTO1, AFAP1, RAB13, CYP3A4, MYLIP, EPDR1, GIMAP7, CYP2U1, RGN, KEAP1, RORB, VWDE, CASKIN1, HMCN1, METTL27, CYP1A2, MFSD12, ACSF2, ACAA1, HES1, NUDT7, SLC16A12, SLC46A3, HGSNAT, CNTN5, TUBB4B, STOM, SULT2A1, DUSP10, SLC48A1, TRIM3, RORA, GM2A, HACL1, AQP8, MRC2, DECR2, ALDH3A2, SLC11A2, EMILIN2, CYP27B1

Column: EVA-14-2864-s002.xlsx-cluster_3-H_sapiens_gene_name
Caption: point or as a time series. The complete DEG list is reported in File **S6**  File S6  Click here for additional data file
Genes (52): EIF3M, GTF2F2, PSMB3, UFD1, EOGT, CCT4, CCT8, HSD17B13, SLC2A1, PPARD, ILF2, VWA8, PLIN2, HSPE1, NIT2, BRIX1, RDH16, ZNG1B, SLC16A12, SLC2A13, KPNA4, TCP1, CCT7, STT3B, CALR, SART1, NUP205, CCT2, CYP26A1, CHERP, XRN2, ELOVL6, ACAN, HYPK, CTSL, ATP6V0C, PSMA2, PUDP, COLEC12, UBQLN1, PSMB2, DENR, TMEM186, SLC22A4, GLB1L2, RBM34, ACSL1, PABPN1, MIMS2, SULT1B1, PSMC1, PRMT1

Column: EVA-14-2864-s002.xlsx-cluster_4-H_sapiens_gene_name
Caption: point or as a time series. The complete DEG list is reported in File **S6**  File S6  Click here for additional data file
Genes (41): ACO2, SRSF7, COX18, NUCLEOLIN, SYMPK, PSMD2, MYEF2, MRPL13, SEPHS1, PSMD6, TIMM50, DHX15, SNRPB2, CPSF2, SUMO3, SYNCRIP, NSUN4, ABCF1, OTUD6B, GPX1, PYGM, EIF5, SRM, HSP90B1, VCP, MRPS7, UQCRB, MRPL37, TUBA3C, MRPS9, UBA1, RNF40, TRMT5, SUPT16H, OGFOD3, TFB1M, PMPCB, TACO1, MRPL28, DDX1, NDUFS1

Column: EVA-14-2864-s002.xlsx-cluster_5-H_sapiens_gene_name
Caption: point or as a time series. The complete DEG list is reported in File **S6**  File S6  Click here for additional data file
Genes (48): C1QTNF6, CNBP, KLKB1, CST7, PLCL1, FCER2, HMCN1, COL20A1, HECTD1, ETHE1, OIT3, SIAE, ADGRB2, DLK2, EPDR1, COL14A1, ALPL, NOTCH2, CLEC10A, ENDOU, ADAMTS19, CRB1, ISLR, VMO1, COLEC12, DMBT1, GCKR, C1QTNF3, DNASE1, C1QL2, SCUBE2, HHIPL2, MEP1B, GALM, VCAN, CAPRIN2, PCSK9, BCHE, RNASET2, LPA, PRSS8, MRC2, PGAP4, MRC1, PNLIP, FAT1, AGRN, TGFBI

Column: EVA-14-2864-s002.xlsx-cluster_6-H_sapiens_gene_name
Caption: point or as a time series. The complete DEG list is reported in File **S6**  File S6  Click here for additional data file
Genes (19): CEP120, KLF5, SPSB1, OGA, AGRN, XDH, NNT, EDAR, FKBP1A, TSC22D4, IER5, RUNX1, ABAT, H1-0, DCAF10, KDM1B, SLC25A38, NPC2, HARBI1

Column: EVA-14-2864-s002.xlsx-cluster_7-H_sapiens_gene_name
Caption: point or as a time series. The complete DEG list is reported in File **S6**  File S6  Click here for additional data file
Genes (9): MOXD1, CLEC4E, OGT, CNOT4, TDRD1, MIB2, KPNA3, FERMT2, TUBA3C

Column: EVA-14-2864-s002.xlsx-cluster_8-H_sapiens_gene_name
Caption: point or as a time series. The complete DEG list is reported in File **S6**  File S6  Click here for additional data file
Genes (83): TRIM24, EIF4A2, HES1, TTPA, UBE2M, NMNAT2, BEST4, ANKIB1, RHOJ, SEPTIN4, NFKBIA, RIOK3, XIAP, TDP1, LENG9, STS, VAMP7, CTU1, MVP, ARF1, SMYD2, BTBD6, EIF5A, KRAS, CEBPG, GGPS1, HSPB2, DYNC1H1, ARRDC2, CNFN, MRPL38, PSMD10, ACOX1, BIRC3, KLF15, JUN, LTN1, MYCBP2, FAT4, ARIH1, ZNF598, CREB3L3, SIRT6, FOS, SLC46A3, ARRDC3, BAG4, FBXL2, CHMP1B, CCDC124, CHORDC1, PNKP, R3HDM4, VIL1, ANKRD7, DYNC1I2, BTBD3, OTUD4, PAXX, XBP1, ROBO1, SLC7A2, BCL2L2, DNAJB5, BIRC7, HSPA4, CRYAB, BATF3, SUGT1, CHADL, NYNRIN, PIM1, AK2, PLIN2, GHITM, ARSB, ZSWIM2, HERC2, AP1B1, TRIM66, FBXO4, TTN, TXNRD3

Column: EVA-14-2864-s002.xlsx-cluster9-H_sapiens_gene_name
Caption: point or as a time series. The complete DEG list is reported in File **S6**  File S6  Click here for additional data file
Genes (61): TTLL3, IQUB, MTA1, KIF9, ZW10, C11orf65, ERH, CFAP65, CSRP2, PRPF39, NUP35, RPAP2, NCAPG, LRTOMT, TEKTL1, MZT2B, PCK1, DYRK2, ELAVL2, MSL3, CATIP, NCOA4, MEIG1, TUBB4A, UBXN1, TUBA1A, CFAP96, QRICH2, PNN, CSE1L, REELD1, TRMT1, CCDC81, MCM7, LSM14A, ADAM10, RSPH14, DNAH3, SIL1, PRRT1, AGRN, TUBA1C, OGDH, GLDC, EFCAB6, TAL1, PDCL, PCNP, SSRP1, ACTR1A, DCDC2, SMC4, SPMAP2L, ADRA1A, PXDN, C1QTNF3, ZFAND6, DHX9, ZMAT3, NUSAP1, RAD21

Column: EVA-14-2864-s001.xlsx-Gene_Expression-Unnamed_7
Caption: (the complete list of significant taxa at each sampling time is reported in File **S5**)  File S5  Click here for additional data file
Genes (53): ART5, ABAT, CLEC10A, CTSL, SULT1A1, ALDH18A1, CLEC4E, COLEC12, POPDC1, MRC1, CXorf38, METTL27, ASRGL1, DUSP10, APOD, ARSI, CYP27B1, AQP8, MIB2, ACAN, HSPA12B, SAMHD1, DENND3, VNN1, LRP12, GIMAP7, HMCN1, CTSV, SERPINB1, PSAP, EMILIN1, C1QL4, PRSS16, C1QTNF3, TUBB4B, ACOX1, SULT1C4, OIT3, ARSB, SULT2A1, VAMP7, GLA, MYLIP, LPIN2, CYP3A4, PNPLA2, CNTN5, A4GNT, CHST15, FIBCD1, URGCP, ADGRB2, RORA

Column: EVA-14-2864-s001.xlsx-Gene_Expression-Unnamed_19
Caption: (the complete list of significant taxa at each sampling time is reported in File **S5**)  File S5  Click here for additional data file
Genes (11): HSPA12A, EDAR, AGRN, TUBA3C, VMO1, C1QTNF3, PCK2, FCGBP, SULT1B1, CNTN5, HMCN1

Column: EVA-14-2864-s001.xlsx-Gene_Expression-Unnamed_30
Caption: (the complete list of significant taxa at each sampling time is reported in File **S5**)  File S5  Click here for additional data file
Genes (28): PNLIP, PLIN2, FCER2, TRIM3, BIRC7, COL10A1, HSPB2, BAG4, HSPA12B, DNAJB5, CES1, ARSB, IFI44L, EIF4A2, C1QL4, OIT3, DPEP1, CRYAB, GAS6, DBH, COLEC12, CTSV, NYNRIN, MRC2, XIAP, ANKIB1, DCLK3, VWDE
